Paper: PMC4773891
Gene lists read by software from the paper's tables and supplementary files (Rummagene). Names were converted to human gene symbols, whatever the organism studied; row order is not kept.

Column: 41586_2015_BFnature14962_MOESM15_ESM.xlsx-5-Unnamed_8
Caption: Supplementary DataThis file contains Supplementary Tables 1-19. (XLSX 432 kb)
Genes (23): CRP, FNBP1, SMCO4, CETP, CDH13, ABO, ANK3, FLOT1, PCSK9, ADIPOQ, HFE, GCK, TMEM161B, LIPC, LIPG, GCKR, APOB, LEPR, ABCA1, LDLR, DOCK7, HNF1A, LPL

Column: 41586_2015_BFnature14962_MOESM15_ESM.xlsx-9-Unnamed_1
Caption: Supplementary DataThis file contains Supplementary Tables 1-19. (XLSX 432 kb)
Genes (201): DDX60, PIGG, BRD9, LAMA4, SPTBN4, NT5C3A, BNIP2, RBMS1, RASA2, OR52M1, OR52N1, HIPK1, RHBDD3, RABEP1, SP140, NCLN, LIFR, UGT1A6, CIT, FBXO10, GRK4, CHAT, DEK, CEP164, CLCN7, PDZRN4, DIAPH1, USP45, SLC4A7, SLC26A2, MOCS2, YY1AP1, TACC2, FAT3, CD300E, RGS5, FASTKD5, MAGEB18, TOE1, CLPTM1, UBR1, TMEM87B, AKR1B10, EDN1, N4BP2, UCN3, PLEKHG4B, CIITA, MYL12A, PHKG2, MAT1A, ABCA10, LYLDT1, FCER2, CSMD1, RFC1, LRFN4, ACOT7, INKA2, RCBTB1, GDAP2, QPRT, VPS36, ADAM9, MGA, ZNF701, SIGLEC16, TNKS, USP30, RSPO3, URB1, HHIP, PPIF, TTC23L, PRKAG2, RP1L1, IRF4, CEP152, SNRPD3, SLC51A, RPUSD1, SLC4A5, YES1, CNTNAP1, TIMM21, CD300LF, PCDHB15, CASD1, GCLC, ZNF512, TMEM120A, TTLL1, TREM1, LRRC28, PPP1R12A, ST3GAL3, MBTPS2, ARHGAP29, VPS26A, WDR36, DOK6, SYCP2, GINS3, FRMD5, NABP1, RNPS1, RGS12, ASPH, PCDHGA7, SAYSD1, CMAS, NLRP1, WWP2, TIMM10B, NLRP9, TRPC3, GATA3, NEDD4L, NAA11, DRG1, RHOT1, PRPF40A, USP20, MED17, EIF3L, HASPIN, TDRD9, SKA3, CNTLN, DENND3, KLK10, TMEM237, TMEM182, IRAK4, REPS1, SORT1, LCORL, BCLAF1, IL36B, RABGGTB, OR4Q2, NDUFA10, OSBP, RABL3, UPK3A, COL20A1, DCLRE1A, SF3B3, TET2, VASH1, EIF4E3, RAPGEFL1, KIF1A, CHST9, SAP30BP, PXN, HEBP1, TMPO, ABCG1, ASIC1, UNK, FAM81A, RPS15, TMEM63C, TRA2A, DIP2B, SLC7A9, LRRC15, REV3L, PCDHGA12, TAGAP, DIPK2B, MYO18B, OSGIN2, BSN, EHD1, TGFBR1, CHAMP1, ZNF695, OR51E1, MUC4, ITIH5, APOB, MIDEAS, G6PC2, GAB2, ZFC3H1, DCAF8L1, PHGDH, TFEC, RNF43, RRAGD, SLC16A9, LIPF, POLN, ERCC1, SP100, LILRB5, NLGN1, TBX19, MCM3

Column: 41586_2015_BFnature14962_MOESM15_ESM.xlsx-10-Unnamed_5
Caption: Supplementary DataThis file contains Supplementary Tables 1-19. (XLSX 432 kb)
Genes (34): MSH4, PHACTR3, PAK4, ALK, GYPE, TENM3, AFG1L, TRPC4AP, LSAMP, NOVA2, LAMC3, FER, APOC3, SYNJ1, CCDC181, NKAIN2, CDH13, KLHL32, ADAMTS19, CPED1, FGF13, MYRFL, SMAD2, C8orf34, CCND2, EDNRB, CDH18, LMX1B, GALNTL6, RALYL, LRRC8C, EPHA6, ZBTB40, DLG2

Column: 41586_2015_BFnature14962_MOESM15_ESM.xlsx-14-Unnamed_4
Caption: Supplementary DataThis file contains Supplementary Tables 1-19. (XLSX 432 kb)
Genes (23): YAP1, ODAD1, CRPPA, RSPH1, B3GALNT2, HYDIN, DYNC2I2, MAB21L2, COXFA4, DYNC2I1, MICU1, SETD5, ODAD3, ODAD2, IFT172, BICD2, DYNC2H1, GMPPB, IFT140, COX10, DNAAF4, CEP120, NR2F2

Column: 41586_2015_BFnature14962_MOESM15_ESM.xlsx-15-Unnamed_1
Caption: Supplementary DataThis file contains Supplementary Tables 1-19. (XLSX 432 kb)
Genes (21): MLH1, BRCA1, FBN1, LDLR, LMNA, KCNQ1, DSG2, GLA, SCN5A, TNNT2, APOB, MYBPC3, MSH6, RYR2, RYR1, PMS2, MYH7, KCNH2, TP53, FNDC3A, TSC2
